Paper: PMC8145329
Source: Rummagene, which extracts columns of genes from supplementary tables. Genes are given as human symbols even where the study used another organism, and not in the table's order.

Column: life-11-00383.nxml--Unnamed_0
Caption: C2 and T1 in relation to the set of recorded muscles, as reported in **Table 2**  Kendall’s chart for the computation of spinal maps [73]C2C3C4C5C6C7C8T1
Genes (6): C2 C3 C4A C5 C6 C7
